Paper: PMC11852910
Source: Rummagene, which extracts columns of genes from supplementary tables. Genes are given as human symbols even where the study used another organism, and not in the table's order.

Column: biomolecules-15-00237.nxml-Table_1-PARylation_Enzyme
Genes (16): SARDH, STK11, FADD, CASC3, PTEN, TCEAL1, SOX9, RNF146, OTUD5, BRD7, MAVS, PARP1, PARP10, SH3BP5L, BLZF1, TNKS
